Paper: PMC12638387
Gene lists read by software from the paper's tables and supplementary files (Rummagene). Names were converted to human gene symbols, whatever the organism studied; row order is not kept.

Column: 10142_2025_1748_MOESM2_ESM.xlsx-DFvsDM_all_disease-gene_id
Genes (710): KCNH7, AIM2, MAN1A1, CAV2, EDNRB, ACOXL, MYCT1, UBE2D1, ADM2, GALNT4, SCUBE1, DACH1, MLF1, RALGAPA2, ADGRE2, GCA, KIF13A, LTBP1, KLF6, PALM, GNG11, CD79A, HLA-DRB1, ITGAM, CLIC3, VDR, DRC8, ITGA7, CRYM, ITGA9, AKAP5, PTGS1, TM6SF1, EPAS1, WNT10A, VLDLR, CCNA1, MPP7, CA12, PRR16, ALDH1A2, JAM3, E2F1, LILRA4, LOXL1, EEF1A2, HRH2, MGAM, OLFML2B, MYD88, PDGFA, TMEM169, FOXC1, BEX2, EP300, ARHGAP18, TGFA, IGF2BP3, RIC3, SERPINF2, PXYLP1, CHSY1, RPS26, FOS, RAI2, THBS1, GCSH, CREB5, AEBP1, MAP3K20, BCAT1, HLA-DMA, CD200, KCNJ2, ANO2, ZNF429, RPL9, KAZN, CTTN, UBE2T, SMAD9, SERPINE1, PCOLCE2, F2RL1, NIBAN1, RALB, EREG, FNBP1L, KCNMB4, MPL, H2BC4, SLC1A3, CD1C, SELP, TRIM46, KLF8, BEND2, ITGA2B, H3C10, BASP1, PARD3, MYZAP, CPEB2, ADTRP, H2BC6, UTF1, ZNF516, ALOX15B, TUB, FSTL1, PYCR1, FHIT, MT1E, CR1, PTCRA, OR4D1, IL2RA, LYVE1, CTDSPL, POU2AF1, TSHZ3, PLB1, DAB2, ANXA3, NEK6, PTEN, FCER2, FAM167B, B4GALT5, PDE3A, GALNT3, CACNA2D3, PRTFDC1, SCN9A, CLEC6A, KBTBD7, FCRLA, IL1B, FSTL4, PKHD1L1, SUSD2, IRF2BPL, KCNN4, MMRN1, NAMPT, RRAGD, LAMC3, PDE5A, GATM, PLSCR1, ITGB5, AMPH, AKAP19, DUSP1, ABCA1, ZNF185, STEAP4, KLF7, LIMS1, MEGF9, TDRP, CSGALNACT2, MAGED1, LOC124903372, SIPA1L2, CXCR5, CD19, PELI1, FAAH2, DYSF, TRO, PPBP, BEX3, DDIAS, KLHDC8B, H2BC11, TRPM6, NMB, RAPGEF2, GNAZ, DEGS2, NLRC4, SERPINI2, FNIP1, CPEB4, GPR160, UBE2J1, BACH1, F13A1, B3GNT5, TLR5, PRKAR2B, ADM, LOC102724594, VEGFC, IPMK, ACSL4, SBF2, NTSR1, IGF2R, FRMD3, COL6A3, NFIL3, BLK, ESAM, ARRDC3, PFKFB3, DOK7, BLNK, KCNH8, UBE2R2, PLAAT1, COX16, CLSPN, C1QC, IL18R1, MYLK, HYCC2, CAPN13, ADAM9, CSGALNACT1, GFI1B, GP6, VPREB3, FCGR1A, OSMR, ARL4D, SELENOM, POPDC2, ASAP2, TPM1, HSD3B7, IL33R, ACRBP, HIP1, H4C12, CLYBL, CD22, KLHL2, CALD1, CNGB1, SSH2, TTC7B, PEAR1, MMP1, XIRP2, DNASE1L3, EGLN1, GPR141, HK2, RAB30, TRHDE, DCAF4, STX11, MYO10, DLGAP3, C5AR1, AQP10, TNFSF4, CCR1, TCL1A, ABLIM3, FHL1, RABEP2, HBG2, ARG2, LIPN, CACNA1E, TUBB1, TRIB1, NBN, H4C9, RPSA, RHOBTB1, MMD, USP32, CD1A, AKR1C3, CD177, PAG1, CHST15, CCR10, PROS1, FPR2, ITGB3, KREMEN1, CRK, FBXL13, MANSC1, PLAU, OSBPL8, SNAP23, CXCR2, PROK2, KLRF1, LAMA5, CSMD1, PDZD8, GNLY, TUFT1, ACSL1, SAMD14, RAB20, ZNF608, TRAF4, NR2E1, TRPV4, RAMP3, ALPL, SLC24A3, FAM20A, IGF1R, ZNF438, IL1R1, TEAD3, MAML3, ASXL3, TRAPPC3L, FOSL2, GCKR, BCAS4, LRRC4, CCDC102B, H2BC12, RTKN2, CUZD1, KLF5, NDRG2, SLC8A3, PFKFB2, CTBS, SHROOM4, VIT, GYG1, SLC6A4, PGAM4, ARHGEF17, MSRB3, NRBF2, SIRPA, HLA-DQA1, MYL9, ZDHHC1, NFAT5, CNTNAP2, TNK1, RAB31, GZMA, SVIL, NECAB1, LGALSL, MPZ, VNN1, PADI2, IL27, NUPR1, RAB27B, KCNJ15, TG, PTPN12, SLC22A4, SOS2, QPCT, CAB39, SNX10, KLRC2, USP10, CHST8, SPESP1, CLEC4D, FKBP5, GK, SLC40A1, MTF1, DUSP13B, AFF3, CD79B, TRPC6, ADAM23, WDFY3, PPP2R5A, SHF, PODN, UBXN2B, DOK4, SLC7A11, COPZ2, MMP8, SEPTIN4, RASD1, LY6G6F, F2RL3, H1-6, VSIG1, PIK3CG, PTGFR, WASF1, G0S2, PLD4, IRAG1, DOK6, RANGRF, OXTR, HLA-DRA, SLC22A17, VEPH1, CMTM5, PNOC, TNFAIP6, TMEM40, ZNF385D, OSM, KL, TLR4, ST3GAL4, MB21D2, HLA-DPA1, CRIP3, DOCK1, SRPK1, LIPH, MME, BLTP3B, FGF13, CBR3, DOCK4, SMARCD3, PCYT1B, TSPAN9, TMEM158, SORL1, HLA-DMB, CCR9, NOD2, NRGN, SUCNR1, UBASH3B, BMX, TMEM132D, GPR27, SCN1B, MFN2, TECPR2, TET3, SDCBP, ADAM17, JMJD1C, TNFRSF18, CD1E, RTKN, IL23A, TRIM40, MAP3K2, NEXN, REEP6, BRMS1L, MS4A1, ITGB4, SH3TC2, MCTP2, CCDC180, RBM47, LRG1, RP2, HHLA2, LIMK2, SYN2, GCOM1, PNPLA1, SSH1, TRIM9, BANK1, ST6GALNAC3, NCKAP1, ARHGAP6, ID3, DSE, GRB10, CEP70, SRGN, CDC42BPA, HES1, OPLAH, MCTP1, SDK1, CEP19, VWF, EGFL7, GALNT14, ELOVL7, DNAI7, REPS2, GIPC3, DOC2B, CSF2RB, ENHO, PLXNC1, GNAQ, CST7, THBD, MED13L, MXD1, ACOT4, HPSE, P2RY12, KCNN3, CNR2, NLRP6, VIL1, NT5M, ERGIC1, LURAP1L, PET100, SLC7A9, MMP11, SIAE, HLA-DOA, PPARG, SULT1B1, FGD4, PIK3AP1, SLC2A3, INHBB, RIT1, RYR2, TLR1, TNFRSF13C, MCEMP1, GZMB, CALHM1, STAP1, GRB14, IFNAR1, ZG16B, ATP11A, TGFB1I1, HLA-DOB, TREML1, ST6GALNAC1, LILRA5, GABRD, ADHFE1, CLU, FCMR, TRIM25, MMP9, CDK14, NTRK1, ASTN2, LRRN1, AVPR1A, HOMER2, CMTM1, USB1, LMNB1, TSC22D1, IGFBP2, CYP1B1, IFIT1, BCL6, CRIP2, PGLYRP1, ASPH, GP9, TDP2, RAB11FIP1, TDRD9, CIMAP1A, TPST1, LITAF, SPIB, ABCC3, GRHL1, MAP4K4, ANOS1, PLOD2, DSC2, F5, ZBTB32, SAMSN1, CEACAM19, ERAP2, ZNF267, PNRC1, TRPV5, SH3GLB1, NAIP, KIF3C, LEPR, CYSTM1, SOBP, PCSK6, SMOX, LARGE2, KIF14, E2F3, PAQR5, FOLR3, PF4, ANGPTL6, ETS2, SPARC, CDK5RAP2, SH3BGRL2, GJB6, SEZ6, CNIH3, SPX, ALPK3, BMP6, IL24, JAK2, LIN7A, IPO11, TBC1D14, MGLL, MED12L, RNF144B, INSC, MAP1A, TAMALIN, PLEKHG5, HERC5, PDE6C, EXOC3L2, IL4R, CASP5, MAK, EGF, WTIP, IL18RAP, WNT11, MCAM, CRISPLD2, CD72, GPR84, GAB2, IRAK3, EHD3, RGS18, LDHB, MAOB, RAB33B, MPIG6B, LIMK1, GLT1D1, CXCL3, HS3ST1, HORMAD1, RASSF3, PCNX1, PI16, PPP1R3B, PLXNB3, CXCL16, H2AC8, PTGS2, GADD45A, WDR31, THRB, PXK, SMIM11, MARCKS, TIMP2, NUMB, COL10A1, GABRR2, OVGP1, GPAT3, H2BC8, KIAA0319, TMCC3, BAMBI, ATP9A, PYGL, HLA-DPB1, ZC3H12D, CXCL5, CBL, S100A13, PGRMC1, VSIG2, RAB6B, RGL4, RPS27, GPLD1, MARCHF9, HPGD, SPON2, CDNF, PDE6B, AQP9, SOCS3, B3GNT2, MAPK14, ROCK1, RPS21, WASF3, TAFA1, DNM3, ATG9B, ILDR2, KIF1B, WNT3, SLC35F3, ABHD12B, SLA, FSD1, ADAM28, CALY

Column: 10142_2025_1748_MOESM2_ESM.xlsx-DFvsDM_all_disease-gene_name
Genes (704): ITGB3, LIN7A, HK2, FAM167B, RPSA, H1-6, RANGRF, TPM1, IL23A, LOXL1, TMEM40, CCDC180, PARD3, KIF1B, IPMK, PIK3AP1, USP10, SRPK1, KLRF1, BCAS4, GZMB, LRRC4, PGRMC1, MPP7, SHROOM4, AMPH, CMTM5, CTBS, MYCT1, DCAF4, PLOD2, KCNMB4, GNLY, LAMA5, OSM, RPS21, TNFSF4, EEF1A2, HHLA2, CTDSPL, SLC7A11, ZNF516, ADAM9, FNBP1L, ARHGAP6, AKR1C3, ARHGAP18, CRISPLD2, ITGAM, TTC7B, NT5M, RAB31, PADI2, VSIG1, BMX, FNIP1, NIBAN1, GALNT14, RHOBTB1, JMJD1C, SPARC, EHD3, TRHDE, GCA, CLIC3, UBE2D1, TRIM46, LGALSL, CAV2, OXTR, CYSTM1, COPZ2, ALPK3, PRKAR2B, VSIG2, CD22, GRB10, DEGS2, CACNA2D3, CAB39, PGAM4, EXOC3L2, FOXC1, ITGA7, SLC1A3, DACH1, CASP5, RPL9, CIMAP1A, LARGE2, PCOLCE2, RIC3, CHST15, ATP11A, RABEP2, PEAR1, GNAZ, PPP2R5A, RALB, MAOB, PLD4, CSMD1, MYZAP, KCNJ15, KLF8, RBM47, ADM, H2BC11, TDRP, SMOX, IL18R1, RPS26, MCTP1, CDK14, MMP1, SELP, PDZD8, HOMER2, PRR16, DNASE1L3, LOC102724594, TUFT1, CPEB4, ESAM, KLF7, FRMD3, KIAA0319, HLA-DRB1, RAPGEF2, RASSF3, TLR4, PELI1, PLAAT1, PTGFR, TRIM9, TMEM132D, NR2E1, C5AR1, TNFRSF13C, TAMALIN, CLSPN, ACSL4, FGD4, RASD1, MPL, ZBTB32, USB1, DOCK1, KREMEN1, H4C9, VIT, HRH2, RTKN, ANXA3, IGFBP2, PCSK6, FCGR1A, TPST1, RAB11FIP1, TNFRSF18, AEBP1, REEP6, BEX3, SRGN, MAP3K2, ACOXL, LMNB1, EPAS1, HLA-DRA, CUZD1, PODN, PLSCR1, GJB6, ZDHHC1, CLU, PLXNC1, CNGB1, POU2AF1, CALY, WDR31, HS3ST1, SOBP, MXD1, KAZN, HSD3B7, IGF1R, SDK1, PPP1R3B, H2BC12, GPAT3, GNG11, CMTM1, CSGALNACT2, ALOX15B, KIF3C, SIRPA, DUSP1, ATP9A, FKBP5, HIP1, PAG1, MPZ, REPS2, CEP70, PF4, MAP1A, NOD2, SCN9A, HLA-DMB, TM6SF1, MAPK14, DOK4, NFIL3, STX11, BEX2, TUBB1, CEACAM19, TUB, PYGL, TRIB1, PDE6C, OR4D1, EGLN1, EP300, CPEB2, SSH1, SLC24A3, SERPINF2, TAFA1, ROCK1, AIM2, GABRR2, ADGRE2, MMP9, RAB33B, NFAT5, EDNRB, CCR1, NRBF2, PI16, CBL, LIMK1, RAB20, CALD1, FHL1, RALGAPA2, FAM20A, SORL1, UBE2J1, MEGF9, DYSF, ZNF385D, F5, CXCR2, FGF13, ZG16B, TDP2, CD1A, RP2, F2RL3, TMCC3, MGLL, RTKN2, LIMK2, ITGB4, SPX, SUCNR1, ACRBP, GZMA, GK, CEP19, SIAE, UBASH3B, CRIP2, LITAF, ABHD12B, BLTP3B, SSH2, FOS, NBN, GPR27, WASF1, TRPV5, BLNK, HLA-DPB1, KCNJ2, CHSY1, GCOM1, HORMAD1, IRAK3, ANO2, RAB27B, MAGED1, KLRC2, PLEKHG5, IGF2R, CRYM, EREG, GADD45A, RAB30, MGAM, MT1E, GALNT3, PKHD1L1, SOS2, MAP4K4, MMRN1, RIT1, CXCL5, SPESP1, IL4R, PCNX1, ST6GALNAC1, F2RL1, CBR3, CDK5RAP2, AVPR1A, MME, SH3GLB1, IL2RA, NUMB, PPARG, TSC22D1, MARCKS, IL1R1, CCR9, KCNH8, KBTBD7, RRAGD, SULT1B1, TBC1D14, ZNF185, P2RY12, RNF144B, NEXN, GPR84, POPDC2, SLA, DOCK4, FCMR, ITGB5, GIPC3, HPGD, S100A13, LURAP1L, SLC6A4, ANGPTL6, PTGS1, SYN2, PROK2, GPLD1, PXYLP1, PRTFDC1, PFKFB2, TMEM169, TRAPPC3L, ST6GALNAC3, HLA-DMA, PTCRA, IRF2BPL, ID3, B3GNT5, H4C12, ACOT4, SBF2, ARRDC3, ELOVL7, PFKFB3, KLHDC8B, ANOS1, KIF14, TNFAIP6, VPREB3, IFNAR1, CALHM1, MCEMP1, DNAI7, LEPR, ADAM23, ERAP2, E2F3, ARHGEF17, COL10A1, UBE2T, LDHB, FPR2, SMAD9, FSTL1, OSBPL8, NTSR1, ADAM17, ACSL1, WDFY3, VWF, LIPH, BACH1, SERPINI2, BCL6, MB21D2, DDIAS, PYCR1, LYVE1, FAAH2, TGFB1I1, WASF3, HERC5, TSHZ3, PTGS2, RGS18, HYCC2, LAMC3, PDE6B, AFF3, SHF, PDGFA, GPR160, WNT3, ENHO, LILRA5, TET3, SLC22A17, CDNF, VNN1, ZNF438, TLR1, BRMS1L, CCNA1, SLC8A3, ZNF267, PLAU, PGLYRP1, ARL4D, PNOC, C1QC, GAB2, FCER2, SMIM11, VLDLR, ASAP2, SNX10, NEK6, TRIM25, THRB, COX16, DRC8, NECAB1, SCN1B, SLC40A1, MYLK, LTBP1, SNAP23, TECPR2, MAP3K20, FHIT, IL27, ADHFE1, MED13L, UBXN2B, RAB6B, CD19, INSC, CD1E, SDCBP, TMEM158, TG, CR1, TRAF4, CDC42BPA, PET100, GPR141, SCUBE1, NUPR1, KLHL2, DNM3, DOK6, MSRB3, BCAT1, CNTNAP2, JAM3, DOK7, CST7, PTEN, IGF2BP3, PDE5A, BEND2, VEGFC, NMB, SLC35F3, SVIL, DAB2, ASTN2, NAMPT, XIRP2, GLT1D1, CLEC4D, NRGN, PLB1, TDRD9, CAPN13, MAK, LRRN1, FBXL13, OVGP1, CXCL3, PLXNB3, KL, TREML1, RGL4, SERPINE1, LIMS1, AKAP5, ST3GAL4, IL1B, SEZ6, E2F1, TSPAN9, CTTN, TEAD3, FSTL4, MMD, LILRA4, KLF5, BMP6, HES1, MANSC1, STAP1, OPLAH, SELENOM, VEPH1, CCR10, SLC2A3, GCSH, CD1C, ERGIC1, LY6G6F, SLC7A9, TCL1A, SPIB, TNK1, ATG9B, COL6A3, CXCR5, CNIH3, IFIT1, GRB14, MS4A1, CA12, PROS1, RYR2, OLFML2B, SOCS3, NAIP, CRK, MTF1, NCKAP1, KCNH7, MYL9, SLC22A4, RAMP3, CSF2RB, RAI2, B4GALT5, GP6, BANK1, B3GNT2, MAN1A1, DSC2, PCYT1B, TGFA, NLRC4, NDRG2, TRPV4, CNR2, ADM2, TRPC6, GRHL1, KIF13A, PNPLA1, PALM, GCKR, ITGA9, MCTP2, UBE2R2, FSD1, THBS1, THBD, AQP10, H3C10, SIGLEC5, HLA-DQA1, EGF, DLGAP3, BAMBI, ASXL3, ABCA1, BASP1, IRAG1, MFN2, MYO10, GALNT4, KCNN4, AKAP19, PPBP, WNT10A, IL18RAP, CLYBL, MED12L, OSMR, SUSD2, ZC3H12D, CD79B, MPIG6B, ADTRP, EGFL7, G0S2, CD72, F13A1, IPO11, FCRLA, CSGALNACT1, SH3TC2, SAMSN1, GATM, LRG1, SIPA1L2, IL33R, TRIM40, ZNF429, GNAQ, GYG1, SMARCD3, ITGA2B, CRIP3, NTRK1, HLA-DOA, HPSE, ADAM28, H2AC8, FOLR3, MLF1, KLF6, CLEC6A, VDR, DSE, CACNA1E, RPS27, PNRC1, PXK, STEAP4, GFI1B, HBG2, VIL1, QPCT, CD79A, BLK, CD177, CREB5, ALPL, SH3BGRL2, PAQR5, ABCC3, CD200, CHST8, CXCL16, PTPN12, MCAM, UTF1, ABLIM3, PIK3CG, ZNF608, SAMD14, ARG2, DOC2B, MMP11, TLR5, IL24, WTIP, TRO, USP32, MMP8, CYP1B1, SPON2, PDE3A, KCNN3, GP9, MYD88, TRPM6, FOSL2, HLA-DPA1, HLA-DOB, ETS2, NLRP6, JAK2, WNT11, AQP9, INHBB, LIPN, GABRD, ILDR2, ALDH1A2, CCDC102B, TIMP2, MAML3, ASPH
